Paper: PMC8974159
Source: Rummagene, which extracts columns of genes from supplementary tables. Genes are given as human symbols even where the study used another organism, and not in the table's order.

Column: 13287_2022_Article_2819.nxml--CAR
Caption: (CRISPR)/Cas9 can provide the opportunities to gene disruption in the CAR T cell (Table **3**)  Summary of preclinical reports based on manufacture of next generations CAR T cells using genome editing technologiesMesothelinCD19BCMACD7CD22CD3CD20PSCAEGFRvIIICD133CD10
Genes (7): MME, CD19, PSCA, CD7, PROM1, TNFRSF17, CD22
